Paper: PMC11160683
Gene lists read by software from the paper's tables and supplementary files (Rummagene). Names were converted to human gene symbols, whatever the organism studied; row order is not kept.

Column: media-5.txt--EnhancerName
Genes (17): C8orf76 CALD1 COL9A2 DDX25 IMPG1 INPP5F LRFN2 MSR1 MYO16 PTCHD4 RAD51B RNF157 SATB2 SFRP1 ST3GAL4 THADA VPS13B

Column: media-6.txt--Enhancer_group
Genes (5): IMPG1 MSR1 PTCHD4 ST3GAL4 THADA
